Source: Rummagene, which extracts columns of genes from supplementary tables. Genes are given as human symbols even where the study used another organism, and not in the table's order.

Genes (666): CTSD, NIPA1, AHCYL2, CDH22, SLCO3A1, ERI3, EPDR1, DCDC2, GBP5, EGR1, RBM19, AOAH, NFKB2, GNPDA1, IFNGR2, CDH1, JUN, GAB2, P2RX4, USP6NL, UPK1A, CDC42SE2, ITPKB, ANXA5, MBD6, ARHGAP24, CD86, NEK6, PRKCD, RHOF, TLR5, MBNL2, ATP11B, PDXK, AKAP6, FCER2, ENOX1, RPS6KA1, MREG, SEMA4C, SELENOT, WASF2, DNAH9, PRKAB2, ZNF512B, CSF1, DYNC2LI1, ZBTB32, ZFP36L2, EIF4H, USP2, GAS7, CHUK, EPAS1, SLC33A1, RHOB, WWTR1, ATF5, UBA7, PLA2G4C, CAB39, TNFSF9, BCL2L1, CUTA, NID2, CPPED1, PAX9, CCP110, GNG5, FOXP1, NARF, RRAGC, AP3S2, LMF1, TNIP1, CSF2, MAP2K1, SEC23B, GALNT9, PPTC7, ID1, AKAP13, SLC17A5, PHLDA2, WSB1, RNF19A, DENND4A, PCDH1, DARS1, TRIM9, BMAL2, MACF1, SLC35F3, PTGER4, CCNG1, CDC42BPB, DNAJB5, RIGI, IFI30, TCF3, UNC119, FGF11, CYP19A1, MYH9, CRYZ, E2F2, SH3KBP1, TESC, TBCD, CAV1, LPIN2, ETS1, RASA4, PRDM1, BDP1, BIRC3, IL12RB1, TM9SF1, STK10, H2BC21, FGGY, NECTIN1, SH2D2A, BCAT1, HDGFL3, SLC43A3, CXCR4, KRT3, TCTN1, UBE2N, PDGFRL, PAX5, PTPRC, ANO6, GRSF1, CLIP2, TNFRSF9, RASSF4, ATP23, HIVEP3, SNX11, WNT8A, UPF1, CMA1, ZBTB34, ARHGAP31, KCNJ15, SMG1, ARG2, ACOXL, GNA15, CTSB, CERS4, LRP8, TRIM37, SPTB, MAGI3, ATOH8, CDKN1A, F11R, ENOX2, PAG1, CLMN, TACC2, SORCS1, EBI3, ADPRH, VEGFA, HEG1, FCHSD2, ALCAM, ACVR1, ZBTB38, FLVCR2, SLC75A1, EEF2K, DMXL2, TSPAN7, PDP2, TGFB2, PIWIL4, PARM1, ZDHHC18, NR4A3, CACNA1E, LMNA, GNG7, DHDDS, TAP1, AP1S3, ARHGAP21, LRRK1, NOS2, PCDH9, SLC9A9, ATN1, ARID3B, CLN3, CD80, PTPRJ, KLHL6, ERBB4, TEAD1, NEO1, DCLK2, MAP3K5, BBS2, OVGP1, NADSYN1, PDLIM5, GM2A, SETD3, SPTBN1, IL7, EIF4A2, FAR2, ARHGAP32, CTDSP1, SHROOM3, SPRED1, HLA-E, PTGR3, SLC47A1, GADD45B, VASH2, IER3, RALB, UNC13B, RAB39A, EIF4ENIF1, SEMA4D, ARHGEF6, LCA5, TTLL6, CYSLTR1, MYO3B, IRF2, B4GALT6, IRF1, GPR19, CD44, MAST2, TRAM2, FHOD1, ZNF516, JAK1, STX5, SLFN5, FADS3, B4GALT5, CACNA1C, ATE1, PHF12, MAFB, ETV3, LAMP3, RAB5B, SLITRK6, APBA1, NIBAN1, RPGR, PBX3, ARHGEF3, SLC7A5, BAZ1A, BSPRY, AOC2, TWSG1, CYP4Z1, ELAVL1, NEDD9, LIMD1, PDE5A, BCL3, TLN1, TNIK, NXT1, DNAJC15, STAT5A, DCPS, HDLBP, LRP1, HSD17B14, FMOD, ASAP2, PELI1, TPCN1, TRIP13, DTL, HEY1, GLCCI1, TJP2, CST1, LHFPL6, MMD, NXPH3, TGFBR1, MYCL, HOXB9, MYO1C, ARHGAP10, BATF, ANXA1, NFKB1, FRRS1, JMY, HAPLN3, CD209, MED12, SPAG6, VCL, SYNE1, TNFAIP3, LPCAT1, MST1R, BCL6, DDB2, APOBEC3B, PAPOLG, ATP2B1, CACNG3, TENT2, FBXO32, TRIM31, COL12A1, MBP, NABP1, LORICRIN, SBNO2, GALNT7, MRPS11, DOC2A, CAMK1D, RASGRP4, TRIM8, RNF114, FOXP2, GATA3, GYPC, ARHGEF18, CELF4, BHLHE40, LIMD2, TIAM1, CACNA1G, LBR, PTK2, APOD, HSD17B12, POLI, MYO5A, POU2F3, ACVR1C, STX2, IL13, BIRC2, CACNA1D, FCGR2A, TACC3, ATP11C, DUSP16, CLNK, PRPH, TNFRSF14, FNBP1, TCEA1, IL2RG, LGMN, MTMR9, DAP, AMOT, CST5, NXPH4, ASXL1, APBA3, SFXN5, SORL1, GLB1, CDC14B, FRMPD2, MMP7, PIK3CA, HYOU1, PAQR8, STAT1, NFE2L3, PITX1, PIGV, AFAP1, EVC, STX4, HVCN1, NFKBID, CD40, DDR2, AHNAK, DDIT4, WNT5A, NR1D1, CSF2RB, CLTCL1, SYNPO2, DICER1, MAP3K20, SLC26A4, SEMA7A, CA10, STK17B, SNAP23, CLEC17A, CD82, IRF5, PTER, POP7, ICAM1, RNASE1, NR2F1, LITAF, AFTPH, JAKMIP1, PLPP5, TRAF1, TRIT1, RELA, CFAP91, RGS9, H4C8, MAML3, ACBD7, GABBR1, PHYH, IL2RA, MYOF, DUSP2, MAOA, ITGA3, FKBP10, TULP2, SLC20A2, SLC37A1, RGL1, PRKG1, IGF1R, TMPRSS3, HCK, BTG1, ERO1B, RUNX1, ADA, IL21R, PTK2B, ARHGEF7, ELMO1, ARL4C, DPYSL2, BCL2A1, TRPV2, PIK3CD, SMAD2, CCL22, ARID3A, STX11, LCLAT1, CAT, WARS1, CD5L, PPARA, FTO, ADGRB3, EPB41, TYK2, ANTXR2, IL31, GMIP, CXCR5, TRIB1, MSRB1, ARL5B, CXCR3, RALGAPA2, PKIA, FN1, NCALD, JAG1, CHST11, ACSL4, SEC11C, PIM2, CSTL1, PGK1, TRIP10, ANKRD44, HLA-F, IDH2, INSIG1, TNFAIP6, SMS, FBXW4, KMT2A, CEBPG, ALPK2, ECE1, NDE1, SUN1, ANXA4, RNASET2, NF2, POLR1A, FOS, SIAH2, HIVEP1, RNF145, ZNF292, CCR4, BAIAP2L1, KCNMA1, PTPN6, ZNF81, SEC61A2, HLA-DQB1, PLXNB2, KCNN1, S100A10, ADGRG5, MAN2A2, CASZ1, CCL17, CTTNBP2NL, SCAP, RNF19B, SLC71A1, PTPN14, GNA12, CRY2, GPR132, ADGRE5, RBL1, IKZF2, SYNE3, RTRAF, WIPI1, CFLAR, BNIP3L, ZHX2, LDHA, PITPNC1, HERPUD1, CABIN1, CHST2, ATP1B1, HOXD11, ATP6V0E2, CYB5R2, LATS1, BCAR3, ABAT, LEF1, LONRF1, PALM2AKAP2, PKM, SUSD2, MTMR4, NUAK2, ALDOC, CDYL2, HILPDA, IFIH1, EOMES, IL6, TCF7, FABP5, STING1, CPT2, DUSP5, PDE4D, IL4R, POU2F1, NFIX, RAB6B, LRP4, AGO2, PPP2R5B, PLPP3, ARID5A, HGSNAT, STARD5, PPME1, FLOT1, PRKACB, SYTL3, DHRS7B, ABCD2, POU6F2, OAS3, PIK3R1, STK24, PTPRF, ARHGAP26, ING5, RNF43, FBN1, PTPDC1, P4HA1, AICDA, RELB, INHBE, TIFA, TMPRSS13, AP1B1, SDC3, ELF4, ASPH, AHCYL1, NEUROG2, MKNK2, OSBPL1A, CTDSP2, UBR4, RARA, TNFAIP8, SLAMF1, PLOD2, SCPEP1, CDC14A, CDKN2B, HTRA2, ABCA13, POLA2, TRIB2, MAP7, TTC7A, EML2, MTARC2, MOV10, GGA2, REL, QSOX1, SPAG4, SDC4, NFKBIA, SWAP70, ATP6V0A2, RAB9A, NCOA1, ANXA6, ABCC1, CDKN2C, PTP4A3, TEX261, LSP1, PAMR1, ENO2, FEM1C, TFDP2, MOB3B, PTPN5, MFSD2A, LCP2, ENPP3, ALG2, PSMD6, GPR15, AP2A1, DHTKD1, EXT1, SPRED2
Column: 13073_2016_280_MOESM10_ESM.xlsx-GO_associated_genes-gene

Genes (657): CYP19A1, ARHGAP21, ANTXR2, TNIP1, STX11, PKIA, JAG1, PHYH, CACNA1D, PTPN6, FMOD, MST1R, NOS2, HLA-DQA2, FN1, UBA7, TGFB2, UBE2N, NFKBID, DTL, ELAVL1, RASSF4, LPCAT1, HYOU1, E2F2, GAS7, FCHSD2, TESC, POLR1A, ZBTB32, SPRED1, SEC61A2, DARS1, TACC3, VEGFA, DDIT4, CD82, AP3S2, PTPRF, CASZ1, TNFRSF14, PDE5A, RBM19, IL2RG, PRKCD, KCNMA1, AP2A1, PLPP5, CCNG1, CMA1, HLA-F, MYO1C, TACC2, PTK2B, MYO3B, CA10, GLCCI1, LIMD2, KLHL6, JAK1, OAS3, RELA, IL13, TENT2, SH3KBP1, TRAF1, CDC14B, LRP4, NFIX, P2RX4, TRIP13, ATP2B1, TNFSF9, TRIP10, ELF4, DICER1, HOXB9, EEF2K, KMT2A, SDC4, TNFAIP6, JAKMIP1, HAPLN3, BAZ1A, PTK2, STK10, LGMN, MAST2, FGGY, CHST11, FABP5, FBXO32, CHST2, FADS3, HDLBP, CSF2, TRIM8, NUAK2, OSBPL1A, TCTN1, NR1D1, ANKRD44, SBNO2, DCDC2, RNF43, GNG5, NABP1, DUSP2, SLFN5, MAML3, BCL6, IRF1, TNFAIP3, SNX11, SYTL3, ATOH8, CST1, AKAP13, RTRAF, ANXA6, NXPH4, BTG1, BNIP3L, PHLDA2, SLC17A5, ITGA3, MBD6, HIVEP1, ETS1, IL12RB1, BBS2, CYP4Z1, ERI3, ASXL1, PBX3, ZNF512B, MAOA, PRKACB, FGF11, ABCC1, MARCKS, ABCA13, PAQR8, CACNA1G, CUTA, CRY2, PELI1, RGS9, TLR5, GNA12, CSF1, TEX261, IER3, SMS, BAIAP2L1, ENO2, RPS6KA1, HLA-DQB1, FBN1, AOAH, PLXNB2, PTPN5, ABAT, TGFBR1, F11R, B4GALT5, RALB, FOXP1, RNF145, UPF1, ATP11B, EIF4H, STX4, NECTIN1, POLA2, WASF2, MAP3K5, IL6, ATP6V0E2, POP7, TCF7, AMOT, UNC119, CDKN1A, AFAP1, CAT, MTARC2, ACVR1C, ELMO1, PAPOLG, CYFIP1, ARID5A, MSRB1, MMD, TULP2, SORL1, WIPI1, PCDH1, SYNPO2, ENOX1, ARL4C, CTDSP2, SLC9A9, MYOF, GPR19, SUSD2, RNASE1, UNC13B, CLNK, FNBP1, BHLHE40, ADGRG5, GALNT7, RNF114, LDHA, IL31, SHROOM3, BATF, COL12A1, CLIP2, FTO, ARHGEF18, IRF2, PIWIL4, ASPH, EIF4A2, PTPN14, TMPRSS13, ASAP2, CTDSP1, MAGI3, CLMN, PKM, DNAJC15, PAX9, DHDDS, GALNT9, MAN2A2, PITPNC1, STX2, CLN3, NCALD, REL, AKAP6, TRIT1, CD5L, APBA3, TTLL6, SLC71A1, DUSP16, ANXA4, BCL2A1, SLITRK6, NXPH3, FAR2, CDH22, PIGV, SLC26A4, RHOB, H2AC4, TNFRSF9, CFAP91, ENOX2, ARID3A, WWTR1, RNF19A, PSMD6, BMAL2, MACF1, AOC2, TWSG1, MRPS11, CDH1, FBXW4, SLC35F3, CCR4, DHRS7B, LCP2, RPGR, MED12, WARS1, RAB9A, SPAG6, FKBP10, CXCR3, DPYSL2, S100A10, CPT2, LMF1, HERPUD1, NFKB2, CPPED1, PDGFRL, IL21R, SLC33A1, UBR4, MTMR9, EXT1, NIBAN1, SFXN5, ID1, CD44, SPRED2, TSPAN7, EPDR1, TYK2, RASGRP4, IL7, PPTC7, PLPP3, MFSD2A, ACBD7, ATP6V0A2, LIMD1, OVGP1, RUNX1, ZBTB34, RASA4, PGK1, GATA3, HVCN1, PALM2AKAP2, FLVCR2, ZNF81, PRKAB2, PIM2, CCL17, POU2F3, DENND4A, MYCL, TEAD1, SLC7A5, SDC3, ADGRB3, CDC42SE2, CXCR5, SCPEP1, ACOXL, NEK6, ICAM1, RHOF, ARG2, ARHGAP10, AHNAK, PTP4A3, CACNA1C, LBR, GADD45B, MYH9, FOXP2, DCPS, TJP2, POU2F1, BCAR3, SMAD2, SLC37A1, KCNJ15, TCF3, ING5, ATP1B1, AP1S3, PRDM1, HEY1, CDC14A, NFE2L3, APOD, LAMP3, INSIG1, PTPRC, GGA2, HEG1, CDKN2B, DCLK2, GNA15, CD86, DYNC2LI1, NEDD9, RARA, TBCD, CACNA1E, SPTB, ZHX2, JUN, DHTKD1, HSD17B12, NCOA1, TFDP2, PTER, ATN1, IL4R, MBNL2, AP1B1, SLCO3A1, TMPRSS3, PDLIM5, APBA1, USP2, CSF2RB, PDXK, EPB41, PIK3CD, P4HA1, CRYZ, ABCD2, CSTL1, LEF1, PTPDC1, LONRF1, MYO5A, CHUK, ANXA5, CD40, MOB3B, B4GALT6, ARHGEF6, MAP7, ERO1B, DDB2, DOC2A, APOBEC3B, BIRC2, TTC7A, GPR132, ATP11C, ACVR1, CLTCL1, CDC42BPB, SEMA4D, CTSB, PCDH9, NF2, RAB6B, PTPRJ, AFTPH, IRF5, LRP8, LMNA, CACNG3, TNIK, RIGI, FRRS1, LCLAT1, RRAGC, LRRK1, PLA2G4C, ATP23, USP6NL, BCL2L1, STARD5, MREG, BCL3, HOXD11, SLC47A1, VASH2, TRAM2, CAB39, FCGR2A, PRKG1, TRIB1, RNASET2, PRPH, AGO2, FLOT1, FCER2, ZDHHC18, GLB1, WNT5A, STK17B, BSPRY, GMIP, HSD17B14, MAP2K1, GM2A, CTSD, SEC11C, LPIN2, CD209, H4C8, SEMA4C, DNAH9, EML2, STX5, BIRC3, SYNE1, ADA, ARHGAP26, FHOD1, IGF1R, CDYL2, UPK1A, MTMR4, RALGAPA2, TRIB2, QSOX1, PPARA, LCA5, DUSP5, CST5, ALPK2, CABIN1, NFKBIA, CAMK1D, CD80, IFIH1, BCAT1, ATF5, CELF4, RBL1, STK24, STAT5A, MKNK2, TNF, NXT1, SMG1, ITPKB, ARL5B, SORCS1, TNFAIP8, FRMPD2, ACSL4, SIAH2, NEO1, POU6F2, PPP2R5B, ZNF516, ANO6, HILPDA, MBP, HCK, CERS4, RAB5B, GNPDA1, LSP1, SLC20A2, ZBTB38, ETV3, CCL5, EOMES, TRIM9, TIFA, SYNE3, CCL3, VCL, MAFB, MOV10, ZNF292, HTRA2, NEUROG2, GYPC, SEMA7A, NFKB1, PIK3CA, GAB2, LHFPL6, ENPP3, GBP5, DMXL2, TRPV2, NR4A3, SLC75A1, NR2F1, GPR15, FEM1C, POLI, DAP, ARHGEF3, EGR1, PHF12, PDE4D, CEBPG, WSB1, ALG2, CYB5R2, TIAM1, ANXA1, TRIM31, IL2RA, NIPA1, ALDOC, SLC43A3, CDKN2C, IKZF2, ATE1, ZFP36L2, EVC, AHCYL2, KCNN1, RELB, PAX5, SPTBN1, RNF19B, NADSYN1, ERBB4, STAT1, ADPRH, CCL22, IFNGR2, GRSF1, MMP7, NARF, PAG1, PTGR3, IDH2, HLA-E, STING1, AHCYL1, CFLAR, GABBR1, RGL1, ARHGAP24, LRP1, TRIM37, ARID3B, ALCAM, HIVEP3, JMY, CYSLTR1, SNAP23, CXCR4, SH2D2A, TLN1, CAV1, FOS, SPAG4, PLOD2, NDE1, DNAJB5, CLEC17A, ARHGEF7, H2BC21, EIF4ENIF1, IFI30, INHBE, LITAF, PIK3R1, AICDA, NID2, LATS1, WNT8A, MAP3K20, SCAP, EBI3, ECE1, TAP1, SUN1, TM9SF1, PTGER4, KRT3, SEC23B, EPAS1, CTTNBP2NL, BDP1, SLAMF1, HGSNAT, DDR2, PITX1, SETD3
Column: 13073_2016_280_MOESM10_ESM.xlsx-GO_associated_genes-Name

Genes (37): IL6, CD86, STAT5A, SDC4, SLC43A3, MREG, SEMA7A, TNFRSF9, IL21R, TFDP2, JUN, TRIP10, CD44, CFLAR, WARS1, CCL17, CDKN1A, RHOF, TMPRSS13, ICAM1, CD40, CD80, IL13, TNFAIP3, HLA-F, RASSF4, EBI3, PHLDA2, HAPLN3, NFKBIA, PRRT3, CCL22, TNFAIP6, STAT1, TAP1, ZBTB32, IRF5
Column: 13073_2016_280_MOESM11_ESM.xlsx-Canonical_Activated-ensembl_id

Genes (38): MREG, CDKN1A, HAPLN3, IL13, CCL17, CD86, STAT1, JUN, CD80, PRRT3, IRF5, HLA-F, TNFAIP3, SDC4, NFKBIA, TAP1, TRIP10, CCL5, CCL22, EBI3, TMPRSS13, ICAM1, RHOF, TNFAIP6, PHLDA2, SEMA7A, WARS1, CD44, IL6, SLC43A3, ZBTB32, TNFRSF9, IL21R, CD40, CFLAR, RASSF4, TFDP2, STAT5A
Column: 13073_2016_280_MOESM11_ESM.xlsx-Canonical_Activated-gene_symbol

Genes (9): PCDH9, BCL6, SMIM14, CDKN2C, PTPRC, SH3KBP1, CYSLTR1, ARHGAP24, SPTBN1
Column: 13073_2016_280_MOESM11_ESM.xlsx-Canonical_Repressed-ensembl_id; 13073_2016_280_MOESM11_ESM.xlsx-Canonical_Repressed-gene_symbol

Genes (53): STING1, SLCO3A1, ARHGAP10, PDXK, C17orf58, CFLAR, BHLHE40, APOBEC3B, TMPRSS13, ARID5A, HDGFL3, CCL22, GRAMD1B, SEMA7A, RHOF, IRF5, RNF145, B4GALT5, ADGRE5, TNIK, MREG, MSRB1, HCK, IER3, TRAF1, CDKN1A, TFDP2, GPR132, HAPLN3, ZBTB32, FGGY, SLC43A3, DEPP1, TNFAIP6, RASSF4, JAKMIP1, BCL3, TAP1, CD40, ALPK2, IFI30, HTRA2, STAT5A, ANXA4, FLVCR2, TBCD, TNIP1, TCF7, SYTL3, VASN, LMNA, TRIP10, TNFAIP3
Column: 13073_2016_280_MOESM11_ESM.xlsx-NonCanonical_Activated-ensembl_id

Genes (53): TMPRSS13, DEPP1, TNIK, TFDP2, TNFAIP6, CDKN1A, CFLAR, IER3, RNF145, STING1, LTA, BCL3, TAP1, JAKMIP1, FGGY, SEMA7A, ARHGAP10, ALPK2, C17orf58, PDXK, RASSF4, LMNA, HTRA2, MSRB1, TNFAIP3, GPR132, STAT5A, SLCO3A1, TBCD, CD40, HCK, TNIP1, RHOF, APOBEC3B, MREG, FLVCR2, CCL22, B4GALT5, IFI30, SYTL3, TCF7, TRAF1, CYFIP1, TRIP10, BHLHE40, SLC43A3, IRF5, HAPLN3, ZBTB32, ANXA4, VASN, ARID5A, GRAMD1B
Column: 13073_2016_280_MOESM11_ESM.xlsx-NonCanonical_Activated-gene_symbol

Genes (44): IL4R, PTK2, SYNE1, ABAT, EIF4ENIF1, STARD5, PCDH1, CRYZ, ANKRD44, NEDD9, KLHL42, TMEM131L, BCAR3, PTPN6, MAN2A2, C3orf70, CYSLTR1, STK17B, GMIP, PARM1, ARHGEF6, JAK1, TRAM2, SHROOM3, PAX5, SPRED2, ATN1, FADS3, ZFP36L2, PAG1, RNASET2, ZHX2, PCDH9, ADGRG5, UBA7, MAST2, SMIM14, E2F2, PRKACB, HGSNAT, ETS1, FOXP1, SH3KBP1, TACC3
Column: 13073_2016_280_MOESM11_ESM.xlsx-NonCanonical_Repressed-ensembl_id

Genes (43): MAN2A2, UBA7, NEDD9, SYNE1, RNASET2, SMIM14, STK17B, BCAR3, PAX5, ANKRD44, ZFP36L2, FOXP1, MAST2, TACC3, C3orf70, ATN1, CYSLTR1, KLHL42, PRKACB, ABAT, ZHX2, IL4R, SHROOM3, TMEM131L, GMIP, STARD5, ETS1, EIF4ENIF1, ADGRG5, SH3KBP1, PCDH1, FADS3, CRYZ, HGSNAT, E2F2, TRAM2, JAK1, SPRED2, PTK2, PTPN6, ARHGEF6, PCDH9, PAG1
Column: 13073_2016_280_MOESM11_ESM.xlsx-NonCanonical_Repressed-gene_symbol

Genes (7): MAP3K14, BCL2L1, RIPK1, NFKB1, RELA, RELB, NFKB2
Column: 13073_2016_280_MOESM1_ESM.docx-1-Gene_symbol

Paper: PMC4794921
